Paper: PMC10694296
Gene lists read by software from the paper's tables and supplementary files (Rummagene). Names were converted to human gene symbols, whatever the organism studied; row order is not kept.

Column: DataSheet1.xlsx-S2-Table_S2_The_magenta_blue_module_genes_obtained_by_WGCNA_analysis
Caption: Click here for additional data file
Genes (133): A4GALT ABCB6 ADD2 AHSP AK1 AKAP19 AKR1C1 ALAS2 ALDH1A1 ANK1 ANKRD9 APOC1 APOL4 AQP1 AQP3 ARHGEF12 ATP7B BACE2 BCAM BLVRB C8orf88 CA1 CA2 CAPRIN2 CNRIP1 COL18A1 CSF1 CTTN DMTN DNAJA4 DNAJC6 ELL2 ELOVL6 EPB42 EPOR ERFE FAM178B FAM89A FAXDC2 FCER1A FECH FHL2 FN3K GATA1 GCLM GFI1B GLOD5 GMPR GP1BB GP9 GSTM3 GYPA GYPB GYPE HBA1 HBA2 HBB HBD HBG1 HBG2 HBM HBQ1 HEMGN HES6 HMBS IFI27 ITGA2B ITGB3 KCNH2 KEL KLF1 LEPR MBOAT2 MFSD2B MGAT3 MPIG6B MYH10 MYL4 NECTIN1 NEO1 NFIA NMNAT3 NPIPA5 OSBP2 PDZK1IP1 PF4 PFKM PIP5K1B PLEKHA4 PLEKHH3 PPBP PRDX2 PRG2 RAB3IL1 RBM38 RBPMS2 RFESD RHAG RHCE RHD RIPOR3 SELENBP1 SELP SLC14A1 SLC25A37 SLC2A1 SLC4A1 SLC6A8 SLC6A9 SMIM1 SNCA SPTA1 SPTB SPTBN2 ST6GALNAC4 TAL1 TENT5C TFR2 TFRC TGM2 TIMP3 TMCC2 TMOD1 TNS1 TPCN1 TPM1 TRIM10 TSPAN5 TUBB1 TUBB2A XK YPEL4 ZFPM1

Column: DataSheet1.xlsx-S3-Table_S3_LASSO_regression_model_genes_and_coefficients
Caption: Click here for additional data file
Genes (6): AK1 CSF1 GCLM NEO1 SLC14A1 ST6GALNAC4
